Paper: PMC12464220
Gene lists read by software from the paper's tables and supplementary files (Rummagene). Names were converted to human gene symbols, whatever the organism studied; row order is not kept.

Column: 41598_2025_18211_MOESM5_ESM.xlsx-target_genes-Genes
Genes (362): ABL1, ABO, ACADM, ACAT1, ACE, ACE2, ACP3, ADAM17, ADAMTS4, ADH1B, ADH1C, ADH5, ADK, ADORA2A, AHCY, AKR1B1, AKR1C1, AKR1C2, AKR1C3, AKT1, ALAD, ALB, ALDH2, ALDOA, AMD1, AMY1A, AMY1B, AMY1C, AMY2A, ANG, ANXA5, APCS, APRT, AR, ARG2, ARHGAP1, ARL5A, ATIC, ATOX1, AURKA, AZGP1, B3GAT1, BACE1, BCAT2, BCHE, BHMT, BIRC7, BLVRB, BMP7, BST1, C1R, C1S, C8G, CA1, CA12, CA2, CASP1, CASP3, CASP7, CBR1, CBS, CCL5, CCN1, CCNA2, CCNT1, CD1A, CD209, CDA, CDC42, CDK2, CDK5R1, CDK6, CDK7, CES1, CES2, CFB, CFD, CHEK1, CHIT1, CLEC4M, CLIC1, CLK1, CLPP, CMA1, CPB1, CRABP2, CRAT, CSK, CSNK1G2, CSNK2A1, CTNNA1, CTSB, CTSD, CTSF, CTSG, CTSK, CTSO, CTSS, CTSV, CYP2C8, CYP2C9, DAPK1, DCK, DDX39B, DDX6, DHFR, DHODH, DOT1L, DPEP1, DPP4, DTYMK, DUSP6, DUT, EGFR, EIF4E, ELANE, EPHA2, EPHB4, EPHX2, ERBB4, ESR1, ESR2, ESRRA, ESRRG, F10, F11, F2, F7, FABP3, FABP4, FABP5, FABP6, FABP7, FDPS, FECH, FGFR1, FGFR2, FGG, FHIT, FKBP1A, FKBP1B, FKBP3, FKBP9, FLG, FNTA, FOLH1, GALE, GART, GCDH, GCK, GLO1, GM2A, GMPR2, GNPDA1, GP1BA, GPI, GRB2, GSK3B, GSR, GSTA1, GSTA3, GSTM1, GSTM2, GSTO1, GSTP1, GSTT2, GSTT2B, GSTZ1, HADH, HAGH, HCK, HDAC8, HEXB, HINT1, HK1, HMGCR, HMOX1, HNF4G, HNMT, HPN, HPRT1, HSD11B1, HSD17B1, HSD17B11, HSP90AA1, HSPA8, ICAM2, IGF1, IGF1R, IL2, IMPA1, IMPDH1, IMPDH2, INSR, ISG20, ITGAL, ITK, ITPKA, JAK2, JAK3, KAT2B, KDR, KIF11, KIT, KYAT1, LCK, LCN2, LDHB, LGALS2, LGALS3, LGALS7, LGALS7B, LTA4H, LYZ, MAN1B1, MAOB, MAP2K1, MAPK1, MAPK10, MAPK12, MAPK14, MAPK8, MAPKAPK2, MDM2, ME2, MET, MIF, MME, MMP1, MMP12, MMP13, MMP16, MMP2, MMP3, MMP7, MMP8, MMP9, MTAP, MTHFD1, NCS1, NME2, NMNAT1, NMNAT3, NOS2, NOS3, NPR3, NQO1, NQO2, NR1H2, NR1H3, NR1H4, NR1I2, NR1I3, NR3C2, NT5M, NUFIP2, OAT, OTC, PADI4, PAH, PAK5, PAK6, PAPSS1, PARP1, PCK1, PDE3B, PDE4B, PDE4D, PDE5A, PDK1, PDK2, PDPK1, PGF, PGR, PIK3CG, PIK3R1, PIM1, PITPNA, PKLR, PLA2G10, PLA2G2A, PLAU, PLEKHA4, PLG, PMS2, PNMT, PNP, PNPO, PPARA, PPARD, PPARG, PPCDC, PPIA, PPP5C, PRKACA, PRKCQ, PSAP, PTK2, PTPN1, PYGL, RAB11A, RAB5A, RAC2, RARA, RARB, RARG, RBP4, REG1A, REN, RFK, RHEB, RHOA, RNASE3, RNASE4, RORA, RTN4R, RXRA, S100A9, SDS, SEC14L2, SELE, SELP, SERPINA1, SETD7, SHBG, SHMT1, SOD2, SORD, SRC, SRM, ST14, STAT1, SULT1E1, SULT2A1, SULT2B1, SYK, TAP1, TEK, TGFB2, TGFBR1, TGFBR2, TGM2, TGM3, THRA, THRB, TK1, TNK2, TPH1, TPI1, TPSB2, TRAPPC3, TREM1, TTR, TYMP, TYMS, UCK2, UMPS, WARS1, WAS, XIAP, YARS1, ZAP70
